Source: Rummagene, which extracts columns of genes from supplementary tables. Genes are given as human symbols even where the study used another organism, and not in the table's order.

Genes (442): AIFM1 ACTG1 AKNAD1 MYO1B FLNB RPS3 HNRNPH2 CPNE3 RPLP0 RPL31 SRSF1 CKAP5 TRMT10C RPS9 PABPC1 RPL19 UBR5 MTREX CAD CIRBP GAPDH TRA2B STAU1 DDX21 PDIA6 TSR1 CAPZB RPS7 TMPO CYB5R3 HNRNPK PGAM5 SSBP1 HNRNPH1 RPS4Y1 EPRS1 MRPL11 TUBB SNRPD2 HSPA5 TSLIG3A DHX36 NCBP3 DAP3 DDX23 EIF3L THRAP3 RPS5 PC PSMD12 LUC7L3 RPL21 TUBB2B HNRNPM RPS11 OAT SFPQ RPL26L1 PRMT5 PHKA1 LUC7L2 SNW1 SNRNP70 HSPA2 KIF5B EEF1B2 HNRNPF RPS18 HNRNPA1 NEFM MCM7 LDHA TRIM21 MYO6 RPL11 COPA HNRNPU COPB1 SPAG17 LMNA PRMT9 STRAP CANX EIF3A RPL15 RPL17 ATP5F1A EIF4G1 U2SURP PHKG2 RPS23 HPRT1 NEFL RPS12 DHX30 PPIA HSP90AA1 HNRNPA1L2 LMNB1 SF3B3 AP2A2 POLDIP3 STOM RPS2 HSPA1L PPM1B PSMD3 H2AZ2 ADAR RBM14 H1-10 PCBP2 RBM8A PRPF31 MRPL19 VARS1 WDR77 PHB1 SF3A3 SPTAN1 GTF3C5 PSMD4 CEP250 ZFR TUBA1C INA MRPS35 CUL3 HNRNPR RPS3A PUF60 MATR3 PPP2CA SSB RPL7A QPRT ATAD3A MRPS31 HNRNPUL1 YBX1 CLIP1 ILF2 RPN2 PIP DRG1 RTCB EFTUD2 RPL3 PRDX4 RPL12 SNRPC RPS6 SRRT RPL5 PAICS EIF3E MTA2 PARP1 RPL10 RPS10 SPTBN1 SNRPB RPL7 SNRPE EIF3G RALY DDX39A KCTD2 ACIN1 SUPT16H RPL27 IMMT KPNB1 PPIB BLM HSPA8 HSPA1B RPS19 PPP2R2A HNRNPC SRSF6 DCTN1 MYL6 RPL38 PSMC1 IGF2BP2 TXN GATAD2B MCM4 VIM IRS4 HNRNPUL2 EIF4A3 DCTN2 SNRPA CLNS1A DDB1 SF3B6 ANXA2 CLTC KIF11 HDX IKBIP MYH9 SRSF7 NCBP1 SMCHD1 RCL1 CCDC88A HDLBP MAP3K7 NUCLEOLIN RBM5 RPL30 SLC25A6 DDX3X RAB3GAP1 HNRNPA3 YWHAZ SCYL2 PRKDC KHSRP MFAP1 CHERP CDC5L MTDH TUFM RPL9 RTRAF RPSA RPL35 DHX38 RAB3GAP2 MRPL4 RAN HNRNPAB CD2BP2 MGA NT5DC2 ACTA2 RBM10 H2AC12 COPG1 RPLP1 CCT8 SYNCRIP DDX17 MCM5 EIF3F DDX1 FAM120A NXF1 HNRNPL ZC3HAV1 TAB1 EEF1D RPL4 P4HA1 VDAC2 H2BC3 EEF1G ZNF326 H4C1 RPS4Y2 YWHAE TSLIG3B MOV10 ZCCHC8 MRPS27 DDX3Y TAB2 TRA2A HNRNPCL2 RPL22 VCP GTF2I JAK1 IMPDH2 LARP4 KPNA2 KCTD17 SPIN1 TAF4 PRDX1 CCAR2 RPS8 COPB2 SNRPB2 RAB3IP RPL27A PHKB SF3B2 RPL23A MRPS18B YBX3 RPL8 XAB2 ENO1 TUBA1B XRCC6 IVNS1ABP RNPS1 MYO1C U2AF2 SNRPF DDX5 UPF1 DES CRNKL1 HNRNPDL HSP90B1 RIOK1 ALYREF RPS28 USP39 RPS13 HACD3 RPL24 HNRNPH3 EXOSC5 TUBB4B IGF2BP1 RPS16 RARS1 CHD3 MRPL2 HSPH1 PSMD11 AQR RPA3 FXR1 HSPD1 SRPK1 SF3B1 SPINDOC DNAJC7 HNRNPA2B1 MRPS22 SNRPD3 UBA52 PFKFB3 EIF2S2 CCT4 PLEC XRCC5 GTF3C3 ILF3 GGCT RPS25 ANKFY1 RPS14 SNRPA1 FARSA PKM RPL10A DHX9 TAB3 PTBP1 POLR2A ZC3H15 RPS4X CCT2 SERBP1 EEF1A1 MYBBP1A HSD17B10 RANBP2 ATP1A1 CDSN KCTD5 PABPN1 NACA RPL18 RPS17 ARCN1 MRPL39 RPLP2 RPS20 IARS1 SQSTM1 PFKFB2 RPS26 PURA SMARCAL1 CCT6A RPA1 FLNA RBMX CAPZA1 RPL13 LARP1 MCM3 PRMT1 SNRPD1 LDHB PSMC6 CBR1 CAPRIN1 NPM1 CCT3 RBM45 NSUN2 PRPF8 HSPA9 PSMC2 PURB EIF3C G3BP1 C9 FASN RPS15A PRPH H1-1 IGF2BP3 PCCA SF3A1 MRPS28 SAFB TXNDC12 C1QBP RPS27 SRSF5 RBM39 RPL29 HNRNPD STK38 SLC25A5 ELAVL1 MYH10 EEF2 MYO5B PPM1A SRRM2 BCLAF1 ASCC3 RUVBL2 H1-2 DHX15 RBBP4 SNRNP200 RPA2 RACK1
Column: 41467_2024_47107_MOESM4_ESM.xlsx-Analysis-Gene_Symbol

Genes (552): NXF1 RPS5 RPS4X SNU13 RPL27A GTF2I EIF3B STK38 GAPDH HSP90B1 STON2 LMNA FUS RTCB RPS27 KCTD17 MRPL1 TSR1 RPA3 RPS6 RPL24 PHB2 HSD17B4 RPL6 ACTG1 YBX1 GLYR1 NOB1 MOV10 SLC25A3 HSPA4 CCAR2 AP2A2 SLC25A6 RANBP1 HNRNPH2 DBN1 PSMD13 ATP1A1 ZC3H15 HNRNPU EIF2S1 SRRM2 RPSA ENO1 MYO1B STRAP RBM39 RPL14 RPL23A LYAR EIF2S3B G3BP2 AIMP1 KRR1 LIG3 MRPL37 MTA1 LOC102724594 EIF2S2 MRPS18B SNRPD3 HSD17B10 XRCC6 H2AC12 HSPA5 SF3B1 PDIA3 KPNA2 DDX1 RPS2 EIF3F COPA PHKA1 GPATCH11 PSMD4 DDX3X RPL31 SQSTM1 PSMA4 AMOT TMEM33 TAF4 GNL3 HSPA8 MRPL39 PRDX4 QPRT ATAD3A SRSF1 NAP1L1 HNRNPF MAP4 POLR1C PURB RPL5 FKBP8 CPSF6 MAGOH IGF2BP2 RCC2 CKAP4 PPM1A ARHGEF2 ARHGDIA SRSF6 SYNCRIP IARS1 BUB3 TUBB HNRNPUL2 GRK1 NOP14 MYH10 RPL30 LMNB1 SLC4A1AP SNRPB2 TUFM MYL12A NOP2 RPL9 PNO1 RPL10A RBM14 SRSF5 HNRNPK KIF11 CPSF1 MAP3K7 SNRPB PCNA DCTN2 TARDBP USP10 PSMC5 CRNKL1 RFLNB RPL7 NKRF RBMX ELAVL1 MAT2A XRCC5 EIF3G RPL19 RBBP4 PRDX2 DLST XRN2 RPN1 RARS1 PDIA6 LUC7L3 PURA CAPRIN1 HSPA9 TUBB2B RCL1 SF3B3 PTCD1 SNRNP200 YWHAZ PFKFB4 YBX3 RPS19 PKM SSBP1 RPS16 GATAD2B KIF5A RPS28 HSPA2 RPS3 ALYREF IKBIP SND1 RPL35 RPL23 MRPL11 RPS23 HNRNPA1L2 LTV1 HSPA1L COPB2 MCM7 MRPS22 YWHAG ATP5F1B ACTA2 CHERP SSB HNRNPCL2 VTN HNRNPC RPL7A PCBP1 TMPO JAK1 RBM8A CTNND1 RFC2 RPS3A EIF4A2 MRPS27 FLOT2 DPM1 OGDH DDB1 CLTC RBM10 HNRNPH3 CCT2 SERPINH1 DDX17 ZNF326 SLC25A11 RPL3 TAB1 EIF4A3 RPS21 MTHFD2 PRDX3 EPB41L3 PPP2CA MRPS23 MRPS28 IMMT HNRNPD RAN BLMH INA RPS20 SSR4 EIF3D SNRPE DHX30 SF3A3 MRPS9 PDHB MRPL44 EIF3L U2SURP GTPBP1 RALY RPL13 PRMT1 GOLGA2 POLR2C TUBB4B PRPF19 NONO NPM1 HSP90AB1 RPL27 CSNK1D IGF2BP1 PDHA1 KHSRP MTREX EIF3I EIF3C RPL28 MRPS14 EWSR1 CBR1 HDAC2 HNRNPA3 PRPF31 PNN TAB2 MTHFD1 EXOSC9 PHB1 MTCL3 RPL18 SNRNP40 EXOSC2 PFKFB3 ZNF207 UPF1 EIF3M SF3A1 MYO5B PSMD11 NEFM HSP90AA1 TRA2B VIM PPM1B ILF2 H4C1 PSMD14 IVNS1ABP BYSL PARP1 VDAC2 KHDRBS1 MRE11 FXR1 LARP4 ATP5F1A SMARCAL1 HNRNPH1 USP39 CHTOP HNRNPA1 POLR2B ACTR1B SNRPF DES HNRNPR PHKG2 MTDH SRSF12 DHX15 EIF3H ACTR1A RPS13 ILF3 TAF4B EIF3A BRCA1 DDX6 XAB2 P4HB RBM17 DNAH12 PCBP2 KCTD5 DHX9 PSMA7 PRSS3 SNRPA1 RAB1A RPL8 RPL15 PUF60 DHX36 RPA2 RPS9 HSPD1 SCYL2 RPS25 RTRAF PTCD3 RPL10 HNRNPM C9 PRPH RPS26 RBM5 THRAP3 SART1 SBSN CDC40 RPS18 RPL17 TUBA1C TXNDC12 KTN1 ABCF1 MRPL4 PTBP1 TFAM DDX23 TRIM28 NCBP3 PFKFB2 WDR5 CCT6A RPS17 SF3B4 GTF3C4 HLA-B PRPF6 CCT5 PGAM5 MCM3 SRSF9 POLDIP3 MTA2 CLIP1 FMR1 COPG2 U2AF2 MYO1C DNAJC7 RUVBL2 SLC25A5 HNRNPL SPIN1 ACIN1 FIP1L1 MRPS7 PRDX6 UPF3B EEF2 RUVBL1 RANBP9 SRSF8 ZC3H11A RPLP0 SFPQ MYH9 EEF1D MPG IGF2BP3 PRMT5 PC STAU1 SPINDOC CPNE3 PPP2R2A ENO3 SF3B6 HNRNPDL CCT3 KPNB1 RBFOX1 HSPH1 EEF1B2 PSMC3 RPL22 PHKB ANXA2 ADAR KCTD2 TRA2A RPS14 NUDT21 POLR2E PSMD12 MATR3 SERBP1 H2BC3 DAP3 AIFM1 CAPZA1 ALDOA FLOT1 HNRNPAB RAB3GAP1 SMARCA5 CCT8 SLC25A13 TRIM21 NUCLEOLIN SLAIN2 RPL12 DDX5 EIF5B FLNA PSMD3 CDC5L PCCA SPIN3 TAB3 H1-2 SFXN1 RPL26L1 SNW1 PABPC1 COPB1 TOP1 HPRT1 RPL26 CCT7 PPP4R3A HNRNPUL1 EEF1A1 CLCC1 IMPDH2 RPA1 SMCHD1 RCN2 MCM4 RPL4 GADD45GIP1 EFTUD2 TIAM1 LARP1 VCP RPL11 NOC4L SNRPD2 RPL38 RBM22 HSPA1B HDX RACK1 CCHCR1 TRMT10C PRDX1 RPS24 GTF3C5 H2AC6 HNRNPA0 G3BP1 DNAJC10 EIF3E RAB3IP ANKFY1 NSUN2 DDX41 BCLAF1 DDX39A DDX3Y EEF1G DDX21 SRSF7 PPIB WDR77 ARCN1 STK38L RPL29 NCBP1 ZC3HAV1 HNRNPA2B1 ZFR CD2BP2 SF3B2 PSMC1 NCBP2 DHX38 RPL36 COPG1 SRRT RIOK1 LUC7L2 RPLP1 TXN UBA52 ALDH5A1 MCM5 RPS4Y2 PSMC6 RPS15A DRG1 TMEM102 PLS1 TCP1 CHLSN GTF3C3 DNAJA1 RPS7 CYB5R3 AP1B1 PRMT9 CFL1 MRPL15 RPS8
Column: 41467_2024_47107_MOESM4_ESM.xlsx-Analysis-Gene_Symbol_1

Genes (944): NAP1L1 DSTN ACOT7 PSMC2 SELENOS ANKLE2 FLNA UBE2L3 FLNB LARP4 SHB COPA HS2ST1 VPS4B PKM HSPA1B DOCK7 RAB14 IMMT UQCC3 SLC25A22 SMARCA5 SERPINH1 QPCTL LUC7L2 RPL29 HNRNPD HSP90AB1 HSPBP1 PNPLA6 NACA DHX15 SEC61B MCU PFKL DYNC1H1 MTCH1 NDUFS7 POLD1 MTCH2 ABCD3 RPS15A TRMT1L CTNNA1 DLD PSMC5 GNPAT ARL1 HNRNPU LARP4B MCM3 EMD SRPRB ABHD12 POLDIP3 OAT KIF1B UPF1 PSMC3 SF3B4 DYNC1LI1 HNRNPR PDHA1 CHP1 FIGNL1 ATAD3A EFNB1 SSR4 ABCE1 ADAR AIFM1 KIF22 SEC63 ATP1A1 SNRNP200 TAF4 PGM3 RRAS2 FDFT1 RAN YWHAZ DNAJB11 PNKD CNP ALDH3A2 ACAA2 MTHFD1L PFKM PXMP2 TOMM40 EEF1A1 RBBP4 TUBB6 HACD3 MCM4 TAF10 KARS1 CISD1 HSD17B12 SPR PDZD11 RP2 DDX3Y TBL2 FAM3A MPP1 TUBB4A PPP2CA PDHA2 HNRNPM UBA1 ATP5F1C MTPAP GTSE1 GRWD1 NXN SLC25A40 MKKS CCT7 ATP5PB SDHA PPP2R5D PARK7 DNAJB6 GNAI2 SNRPA1 SFPQ RAF1 RPS11 SQSTM1 SCO2 EEF1B2 FAF2 SMARCA4 SCN10A RFC4 GLT8D1 VAPB FASN TRIM28 TUFM RPA1 ATP2A2 HADHB RANGAP1 EPB41L3 AASDHPPT IQGAP1 ESS2 YME1L1 RUVBL1 FASTKD2 DDX6 PIP4P1 ALDH18A1 ETFB RFC2 CHCHD3 CHORDC1 ADSL RPS23 RPL22 MAP1S TXN PAICS SUCLA2 GAPDH CRKL XRCC6 SLC7A5 KIF5A OXA1L SEC22B RELA LYN PSMA8 TIMM17B DYNLL1 VAT1 HNRNPH2 AGK LPCAT1 DNM2 SEPHS1 ARF4 POLR2C EIF5B YTHDF2 TARS2 ARAF RBFOX1 UGGT1 TRIP13 WDR82 ABCD1 GCLM HLA-B HNRNPA3 NR2F2 GTF2I HNRNPF FEN1 RPS10 TIMM50 KIF11 UQCC5 NPTN TTK PTPN1 PGRMC1 NUP153 EIF3A USP7 GPD2 AHSA1 PDHB GTF2B PPP2R1B TUBA3C HSP90AA1 COPG2 PTCD1 ADD1 SDHB MAD2L1 HDAC2 TUBA4A TMX1 HSPA8 NUDC MRPL50 RIMOC1 POLR2B RACK1 RMDN3 NDUFA13 ADPGK PRKDC VPS4A AP1B1 XPO1 NSF SEH1L ALDH1B1 MGAT2 MICOS13 PEX3 TMED10 IPO5 RAD21 TUBB2B IRS4 HSPA4 DERL1 SF3B1 DDB1 PSMC4 IQCB1 RPS27 PTGES2 PSMC1 KCTD2 PEF1 PDK3 ABCD2 RPS17 NUP210 RHOT1 DDX21 CCDC47 SLC3A2 DUT STX17 IARS1 MISO1 SLC25A19 USP10 YWHAQ RPL9 CRYZL1 DDX17 TRIM21 GDAP1 SEPHS2 TMTC3 RUVBL2 LETMD1 TRABD SEC11A PYCR2 CDC73 AARS2 MARCKS ACAT1 STIP1 SLC25A6 MAT2A DLAT SMARCE1 AAAS PEX11B RPN1 FUBP3 MYO1B TUBB2A ETFA DDX3X VTN MYO6 LANCL2 CCT5 EFTUD2 MYO19 AGPS OSGEP MSH6 RBM39 RPS4X PSMD11 BAG6 RPL10 NUP155 PLK1 HSPH1 ERGIC1 TARS1 SLC27A4 MAGED2 THOC3 NDUFB4 H2BC3 FOXG1 RPS18 TRAP1 H2AC12 DPF2 RAB1A RTKN HSDL2 RPL18 HNRNPA2B1 YBX3 MGST3 RBM14 ATP5PO TMEM126A NAMPT NUMB ZGPAT NDUFAF4 CDK5 CISD2 LONP1 CLPX ATP5F1A RHBDD2 PTRH2 RAP1A DDX1 PRDX5 RAB5C HACL2 DHCR24 ENPP1 EXT2 RRM1 PRPF6 PDE12 UBAC2 LRRC59 RPS25 PRPF8 AUP1 SPCS2 SF3B3 TRMT10C SCCPDH PDS5A VPS35 RPL23 MCM7 PML RNH1 CCT8 RPS27L PC NUCLEOLIN SGPL1 GALK1 SLC30A9 PREB BOLA2 TUBB3 HSPD1 ATXN2L TOP2A EEF2 SMC4 STOML2 SSR3 PPP3CB NDUFS2 QKI DHRS7B CCT3 IDH3G HM13 UQCRC2 L2HGDH TXNDC12 EIF4A1 CANX EIF4A3 HSPA4L H4C1 VCP SMNDC1 DARS1 ZC3H15 MLLT1 LRRC47 SSBP1 COMT SNRPD3 MYO1C LMAN2 TMEM126B COPE PPM1B CTBP2 CAND1 RPS4Y1 CCAR2 ACLY GMPPA RARS2 CKAP5 SFXN3 PRKAR2A PPIB NDUFA9 YES1 TAMM41 EXOSC9 IDH2 SRP68 SLC1A5 RPS19 MTFP1 GSR MRPL37 TUBB4B DDX19A RPL38 FOXK2 RPL14 EIF3E EIF2S1 TOMM22 PRPS1L1 IRAK1 TMPO CAPZA1 EIF3G RPS14 COA3 SRM IGF2BP1 PHB2 LAMTOR3 NSUN5 BSG ESYT2 MCM6 TUBAL3 DYNLRB1 RARS1 DDX39A COMTD1 NIPSNAP1 PRAF2 NRAS AAR2 RPS3 FYN P4HB NUP93 SORT1 AIMP1 SARNP RTCB GATD3 PTK7 HADHA KCTD5 C1QBP EPRS1 ASNS NOSIP HNRNPH1 NT5C3A ACTG1 DNAJC1 MATR3 FBXO22 DDX46 AGPAT1 NARS2 CCT4 PAM16 ZKSCAN1 UQCR10 PSMD4 SUPT5H GNAI3 DNAJC19 DPM1 TIMMDC1 AHCY KPNA4 AARS1 DMAP1 RPS8 TMEM33 PPIA NECAP1 UGDH RPP30 TCAF1 TOMM20 OTUB1 HNRNPK UQCRC1 PSMD1 KPNB1 TCOF1 KCTD12 DES OCIAD1 PRPSAP1 DGKE ABCB10 RNF25 FHL1 SLC25A11 HSPA2 PGAM5 AAMP NAT14 DHRS13 PPP5C HSPA1L TUBB COPB1 RPS20 PDIA6 CPT1A GNAI1 CBR1 TELO2 PFKP NTPCR AIP GLRX3 HMOX2 CHEK1 RPL13 MOGS LAS1L SRPRA TUBG1 NUP88 ITPA PCCA CSTB GALNT1 DRG1 ERP44 CTNNA3 SMPD4 GMPPB ATP5F1D ACADM KLC2 PRDX4 ARMCX3 NOMO3 SLC25A5 KDELR1 PFAS MTA2 AFG3L2 C5orf15 DNAJC7 ACTR2 CCT6A ANXA2 HNRNPC PRMT9 SLC25A1 ECSIT UBE3C SMC1A PCBP2 SERPINB6 TIMM23 HNRNPA1L2 SERBP1 TUBA1C SFXN4 PABPC1 TFB2M FLOT1 PLEKHA5 TMEM106C SNAP23 GNAS UBA52 TMED9 DNAJC11 EIF3D MAGED1 CDIPT ALDOA HAX1 PSMD3 SEC61G NONO SACM1L PLS1 CLTC HSDL1 FAM120A PBDC1 ACTA2 ARF3 IMPDH2 EIF4A2 NDUFS8 NUP50 PARP1 RPS28 KRTCAP2 XXYLT1 CCT2 DIS3 CAPZA2 TRMT112 NCAPG DDX5 LSM12 TMCO1 MLEC RPS26 CTPS1 RPL17 GMPS ENO1 MYH9 MICU2 ZNF207 HNRNPL ILF2 NUP35 CTNND1 NUP133 SLIRP ECI2 ATP5MF CNN3 PPP6C RPS3A RPL7 RPL7A TECR VASP DTWD2 ATP5ME VBP1 SEC13 RPL11 PHB1 MRPL4 SNRPE QSOX2 MCMBP SLC25A13 DNAAF5 RPS7 CLIC1 RANBP2 PTPMT1 DCAF7 MTHFD1 PPP2R2A CKAP4 DHCR7 SSR1 EI24 YWHAE ABHD14B PRDX6 TSLIG3A RPN2 GPX8 RAB13 MAVS COQ5 AP1G1 MTHFD2 CDC42EP1 SKP1 PRDX2 GPX1 RO60 USP30 LPGAT1 PSMC6 SNW1 SNAP47 ACOT8 IARS2 RFC3 DYNLRB2 FOXRED1 SLC16A1 PARP16 SNRPB SLC25A24 EIF5A DNAJB12 PRPH OTULINL SUGP2 KHDRBS1 PCBP1 PSMA4 HSPA5 BUB3 NSUN2 CDKN2AIP EIF2S2 DNAJA1 GET4 NUDT11 HSD17B4 MAIP1 RDH13 RANBP1 MYO1D GART EXD2 ACP1 PPM1F VDAC3 NUBP2 ILF3 NPM1 GNB2 RPSA TTC4 SLC25A32 CYC1 GFPT1 COPG1 CACYBP SPNS1 CAPZB SLC27A2 KIF5B RPLP0 PRDX1 HSPB1 PURA ZC3HAV1 XRCC5 GNG12 PHGDH MYL6 EEF1G NOP58 CSNK2A2 NME3 ENO3 PTPN2 VAMP7 YBX1 CAD ST13 RAB18 VPS45 TUBA1B CFL1 PUM1 EEF1D HSPA9 CTPS2 MSH2 VDAC1 VAPA PISD GPX4 PLPP6 NDUFA5 RBMX HNRNPCL2 PPP1CA DHX9 SF1 EPB41L2 SRP72 G3BP1 OSBPL8 SH3GL1 SCYL2 MCM5 MICU1 PELO VDAC2 TMEM209 PCNA CCNT1 EWSR1 CTBP1 NDUFA10 GATAD2B SLC25A3 TIMM29 CSE1L NCLN DNAJA2 PLS3 CARMIL2 SPCS3 ATP5PD LBR TCP1 RPS2 RPS16 AIMP2 GPI GHDC PCMT1 CDKAL1 COPB2 NME1 MAP4 PGAM1 HAT1 AP1M1 ACSL3 SLC25A10 PARS2 PPP2R1A NDUFS3 ALG1 SAMHD1 KHSRP ATP5F1B ZC3HAV1L PGRMC2 IQGAP3 HSP90B1 MMGT1 EIF4E2 UBXN8 RDH14 IKBIP STRAP SF3B2 FAR1 LDHA TARDBP PTBP1 SNRPF PLOD2 MRPL10 ATP2A1 SENP1 COX6C ABCF1 RCN2 ACBD3 SLC25A12 STON2 PPIL1 CSRP2 MRPL14 LDHB ZNHIT6 EIF3C RBM22 CORO1C GOLIM4 DDOST LARS1 RPL12 AMOT FKBP8 VIM HSD17B11 ABCF2 SF3B6 SMC3 GCDH SNRPD2 SLC25A4 EIF2S3B RPS5 SPTLC1 HSD17B10 PFN1 TMEM165 SFXN1 SND1 ATXN10 GATD1 HPRT1 EXT1 POLR2E LMNB1 CDK1 FARSA U2AF2 UBXN1 ACTR1A AURKB BAG2 ADRM1 PRPS2 EIF4G1 ATAD3B GTF3C5 DDX47 SPTLC2 HDDC2 LRPPRC SMC2 PIN1 POM121C TOMM70 RFC5 IGF2BP3 KPNA2
Column: 41467_2024_47107_MOESM4_ESM.xlsx-Analysis-Gene_Symbol_2

Genes (958): RPLP0 TMX3 CTNND1 ACTR1A TUBA1C MUL1 EXT2 SNRPF HADHA SNW1 AAR2 FUBP3 ALDH18A1 UBAC2 DNAJC11 ATP5F1B OAT LRPPRC TBC1D4 RPN2 CFL1 GNG12 NAMPT POM121C TRIM28 SLC16A1 IPO4 AARS1 QRICH1 IMPDH2 ERGIC1 RPL31 PPP6C AIMP2 VDAC1 DENR HNRNPA1L2 SPNS1 RPL21 RTCB ABCB10 SLC25A19 GPD2 CYB5B ZC3H15 RBM14 COA3 SDF2L1 FAM234A HSPB1 DLD NDUFB10 NDUFAF3 ATP5MF CISD1 LBR ATP5F1C PDHA2 PDHA1 SLC25A1 ENO1 RIMOC1 PSMC3 RPA3 COX15 CDC37 HMOX2 CORO1C HSPA1B ACLY DDX1 CHP1 HACL2 PSMC5 PTPN1 DNAJA1 GNB2 HSP90AB1 HSDL1 SRPRB MTCH2 MTHFD2 HSD17B4 PCBP2 NUP88 TIMM29 IQGAP1 SSBP1 DYNC1H1 ALG1 TUBB4A TOMM22 SACM1L DDOST SNRPB QKI RBFOX1 CTPS2 EEF2 RANBP2 CCT2 SAMM50 SQSTM1 PRKAR2A TUBA1B TCOF1 ACTG1 PFKP SPR NDUFAF4 AUP1 SLC25A5 PFKL TRIM21 CDK5RAP1 YWHAG ACBD3 ABCF2 PLK1 NONO SFXN1 ZDHHC18 RPL7A NDUFA11 RFC2 COPE CTBP2 LPGAT1 TUBB3 PGM3 IDH3A TUBB6 CPNE3 MCM3 TUBB2A IGF2BP3 MTHFD1 MTCH1 DDX47 CCT6B ATP6V1H PEX3 PSMD3 PPM1F PRDX6 CISD2 TUBB GET4 SCYL2 L2HGDH HNRNPU MRE11 PSMA8 SLC27A4 RPLP1 SEC22B TUBG1 RPL3 LDHA SNRNP40 FEN1 SNRPD2 EFTUD2 SLC25A4 STOML2 CDKN2A MRPL45 ALDH3A2 HS2ST1 AP1M1 MMGT1 SRP72 DHX9 LARS1 SMPD4 SELENON SERPINH1 MCMBP CTBP1 RPS10 HNRNPF EIF4A3 DES ALG11 NME1 RPS3 ESS2 ACTR2 SMARCA5 HSPA4 NDUFA10 YWHAH SEC23IP EEF1D UBA1 PIN1 TUBB2B DSG2 STK26 ENPP1 DIS3 GLT8D1 RRAS2 ATAD3A PPIL1 MKKS SCAMP3 EEF1G CAD PCMT1 HSD17B12 POLR2B EIF3B PSMC2 OSGEP MYO1C SNRPA1 RANGAP1 TRABD RPS8 ACSL4 RPL17 HNRNPD TXNDC12 HLA-C UPF1 CSE1L UQCRC2 RPL22L1 RPL35 SDHA AIFM1 RPP30 RHOG VDAC3 GDAP1 VAPA RPL22 SFPQ SLC25A22 ARAF GCDH RBM39 NME3 XRCC6 ABCF1 SLIRP AGPS COPG1 TAMM41 SEPHS2 DDX21 SLC25A21 MAP7D2 NDUFS7 PTGES2 DMAP1 SGPL1 PTBP1 ARL1 TRAP1 GSR UMPS ABCD2 RPL18 CHD4 RTRAF RANBP1 CHCHD3 HSPA9 PRMT9 MYL6 RPS16 GCN1 RAP1A NCAPG NDUFS1 FLOT1 SLC25A12 GMPPB IGF2BP1 ACTA2 RPL24 TMEM126B LUC7L2 PSMD11 PDE12 MCL1 TXN LRRC47 PRDX2 NUP93 PRAF2 CDK2 POLD1 EFNB1 RPS29 ADAR HADHB DDX6 COQ5 RPS27L DUT PEX11B UQCC5 COPB1 TAF6L RFC5 DPM1 PPP2R2A ZC3HAV1L LMNA PIP4P2 MISO1 AP1G1 TTK GATAD2B TAF4 HSPA1L YTHDF2 PPP1CA SLC27A2 FECH SEH1L VIM MGAT2 FAF2 RAB18 MYH10 RUVBL1 PSMD14 STX17 PGRMC1 YWHAE HNRNPA1 IPO5 GMPPA DSTN PRPH SMARCA4 RPS6KA2 CRKL PFDN2 RPL9 TK1 PLPP6 CDK3 PCBP1 ENO3 THEM6 DNAJC10 MGST3 SLC25A13 NDUFS3 HSD17B10 ESYT2 TOM1 TMEM209 RABL3 ACTC1 TRMT112 GALNT2 NDUFS8 GLCE CDC42EP1 NUP35 PRKAG1 CYC1 EIF2S2 EIF3L DNAJA2 PML ATP1A1 EMD TMEM126A MRPL10 TUFM SPCS3 NARS2 NDUFS2 KIF11 PRDX1 RPS6 MAVS HNRNPM EIF5A SELENOS KCTD2 USP30 MYO6 RRM1 CDC42 EIF2S3B XPO1 CSRP2 UQCRC1 RPS26 GAPDH PHB2 HAX1 EPB41L3 RBBP7 PCNA DNAJB12 HSD17B11 ARF4 UBA52 U2AF2 CSNK2A2 PNKD PSMD2 PEX10 YWHAZ ATP5MG RPN1 PARK7 UBE3B PPP2R1A BAG2 IDH2 XPOT DDX17 PHGDH SFXN4 TECR HACD3 PARP1 PHB1 SERBP1 RBBP4 EIF3E ZKSCAN1 FAR1 RPS11 ATXN2 ZNF207 ATP2A2 ATP5PB LPCAT2 PREB PARS2 RMDN3 EEF1B2 PRPF8 NTPCR SMC1A MRPS35 MICU1 PPP2CA TRMT1L CCT8 WDR82 COMTD1 AGK RPS25 TMPO TSLIG3B P4HB H4C1 SYNCRIP LETMD1 IARS2 SALL2 GPX8 SLC7A5 ABHD12 GNAI1 PSMC6 GTF2I RAB5A GNAS LRRC59 SKP1 ABCD3 TMED10 SLC25A6 PRDX3 GART ACAT1 PAICS LOC102724594 RPS20 MCM4 CCT6A EEF1A1 RARS1 SLC25A10 CKAP5 FKBP8 SLITRK5 CCT3 KPNA2 MTHFD1L TFB2M DHX15 HSP90B1 TCP1 KHSRP ATP5PD NUCLEOLIN HSP90AA1 SLC25A11 YES1 VCP MAP4 ATP5F1D RPS3A TOMM20 TMEM165 TOR1AIP1 FKBP5 AIP RARS2 SNRPE TOMM70 EI24 ACOT8 BSG MYO1B DRG1 SF3A1 SSR1 SNAP47 ACAD9 PDIA6 RPS27 RPL13 RFC3 RPS19 RPA1 RAN UBE3C LONP1 PPP2R3B HNRNPH1 ERP44 PDHB CPT1A CKAP4 DDX46 DPF2 NUP155 SMC3 AMOT SLC25A33 HNRNPL NCLN CBR1 EIF5B IRAK1 MRPS27 TUBAL3 MYL12A NUP153 DYNLRB1 SEMG1 CAND1 RPL10 NDUFB4 SNTB2 SERPINB6 HNRNPK FASN ANXA2 MARCKS NFXL1 RNF25 VPS4A YWHAQ PLEKHA5 TIMM50 SDHB ZC3HAV1 DYNC1LI1 MT-CO2 KPNB1 MLEC RAB5C GTF3C2 MAP7D3 SF1 ANKFY1 STRAP PABPC1 RPL12 TBL2 ACADM PTK7 AHSA1 NMD3 AAMP ALDH1B1 KPNA1 SLC25A3 IARS1 SUPT5H GMPS GALNT1 CTNNA3 MRPL4 TAF10 TMED9 DDB1 RPS14 HNRNPC COPB2 RPL29 DDX5 PDS5A TMX1 MICU2 SLC1A5 PSMA7 PIP4P1 ITPA MTPAP PGAM5 OSBPL8 AASDHPPT RPS18 GPX4 PPIB COPA SMAP1 DDX39A ATP5PO LAMTOR3 SNRPD3 CTNNA1 SMNDC1 TUBB4B ATP5ME MYO1D SCML2 UQCC3 RPS17 OCIAD1 NR2F2 B3GAT3 VPS4B QSOX2 KCTD5 LMAN2 NSF RPL4 CDC73 LETM1 RPS4X RBM22 FIGNL1 PISD HSPA8 TMUB1 SEPHS1 EIF3A LARP4B DCAF7 SCO2 SCD GHDC MAIP1 ADSL GPX1 FLNB CDK5 XXYLT1 SSR3 HNRNPA2B1 CCT4 PPP5C KCTD12 SEC11A SRM MSH6 OXA1L CANX CSTB EWSR1 SAMHD1 VTN TIMM23 XRCC5 UGDH NUMB EGLN1 AHCY AAAS ILF2 PPP2R1B SND1 PAM16 SLC3A2 FAM3A BUB3 RPS15A FARSA RPS9 YBX3 NUBP2 CCAR2 CDK1 HCFC1 ALDOA ZC3H11A CHORDC1 DHRS7B UQCR10 HAT1 ADPGK GALK1 VAMP7 PPM1B RPL23 SUCLA2 KHDRBS1 PTRH2 STK38 ADD1 C1QBP EIF4G1 FOXRED1 HSPH1 CAPZA2 PPM1A YME1L1 RPSA ILF3 G3BP1 RUVBL2 UBE2L3 HDAC2 HPRT1 NAT14 RP2 MRPL50 SAMD1 IKBIP H2BC9 TARS1 SPTLC1 POLDIP3 PURA SLC25A15 EIF3D SF3B4 QPCTL DHCR7 DNAJB11 IQGAP2 RPS23 RAD21 LSM12 MRPL11 COPG2 COPZ1 MRPL37 DHRS13 NDUFA13 HNRNPCL2 NPTN KIF5A RAB13 RUSF1 HNRNPR SF3B2 KDELR1 MYO19 TTC4 MCM5 ARCN1 AARS2 LMNB1 RPL26L1 HCK IRS4 SF3B6 EPRS1 TFRC NPM1 HNRNPH2 SSR4 RPL11 IMMT NT5C3A GNAI3 RPS28 MCM6 VWA8 VBP1 MATR3 NACA STUB1 PELO SRPRA STON2 RPS5 NUP50 C5orf15 ABHD16A PTPN2 DYNLRB2 FDFT1 KIF5B RPS21 HSPA2 CACYBP FYN ATP2A1 PSMA4 TOMM40 DDX3X PLOD2 ATAD1 SPTLC2 UGGT1 GOLIM4 ARF3 PUM1 CNP UBXN8 NIPSNAP1 TMEM33 DARS1 PBDC1 ATXN10 ACSL3 HSPD1 VDAC2 PYCR2 RPL14 ERLIN1 TARDBP SMC2 OTULINL PKM CDKAL1 PLS1 NDUFA5 FLNA MOGS TRIP13 SEC61G TMCO1 PSMC1 LPCAT1 VAPB DNAJC1 CCT7 EIF3C PC RFC4 TIMM17B ECSIT GNPAT CDIPT HSPA5 DNM2 UBXN1 GNAI2 RPS24 SPCS2 CCT5 EIF4A1 MCM7 RPL8 RPS2 EIF4A2 THUMPD3 SKIC8 TIMMDC1 ABCE1 GTPBP1 PDCD2 RPS7 DDX3Y ATAD3B DNAJC7 EXD2 TDRKH NUP107 RPS13 FASTKD2 WDR77 SF3B1 CORO1B PARP16 HLA-B ACP1 HNRNPA3 USP7 PRMT5 IQGAP3 PTPMT1 H2BC3 CLTC ATXN2L PRPSAP1 FHL1 SLC25A24 GTSE1 MAT2A PRDX5 EXT1 HSDL2 PGRMC2 EPB41L2 TPI1 CTPS1 NAP1L1 BAG6 RPL38 ATP5F1A DHCR24 RPL7 RDH13 YBX1 CLPX RACK1 PLS3 RPS4Y1 RAB14 VAT1 NARS1 PPA1 ZNHIT6 LDHB ASNS DGKE PDK3 MYBBP1A HM13 MAGED2 MICOS13 SKIC3 RPS4Y2 CHCHD4 STIP1 TMEM43 RDH14 SMARCE1 MYH9 H2AC12 CAPZB LIMA1 CARMIL2 AFG3L2 PRKDC DCTN2 ABCD1 AIMP1 PRDX4 TXNDC5 NSUN2 KCTD17 RHOT1 PSMD4 CAPZA1 SP1
Column: 41467_2024_47107_MOESM4_ESM.xlsx-Analysis-Gene_Symbol_3

Genes (1107): ELAVL1 SMARCA1 RELA GPX8 NACA RPL4 FIGNL1 IDH3A POLR2E RPL31 SAMM50 ACLY TRIP13 ABCE1 RPS26 RPS6 GDAP1 DDX3X EEF1D BAX FUBP3 SPTLC1 ABCD1 ANXA2 TIMMDC1 SUPT5H SLC27A2 SRM RPS15A LAMP2 CTPS1 EWSR1 STX17 XRCC5 VMP1 QTRT2 RFC2 HACD3 RFC5 NDUFAF3 MRPL53 DDX17 DNAAF5 SLC25A5 SLC25A10 DDB1 MARCKS SEC61A1 XXYLT1 AAAS RPS4Y2 H2AZ2 ATP5PO TXN U2SURP RPL11 SLC25A21 RAB18 PTPN1 EIF2S3B MSH6 GHDC SACM1L PRPH AP1B1 KPNB1 SCO2 UBE2L3 RPL29 PSMA7 ATXN2L SEC23A EIF5A ABHD16A PSMA8 AUP1 ERLIN1 EXOC4 YME1L1 PCNA COPA H2BC3 SMPD4 PARK7 U2AF2 RPL3 EPB41L3 GNB2 RPS5 PSMC1 TUBA1C DNAJB2 TIMM50 DSTN RPS13 RBFOX1 PARP1 NOC4L CCAR2 DDOST MAT2A NUP35 SLC30A9 HSDL1 PRDX4 LPCAT2 ZW10 MISO1 CTNND1 MTHFD2 CCDC8 DDX46 COPE PRAF2 IPO9 PRDX2 TIMM23 SPNS1 SPART PPP6C TRMT1L TMED9 TRIM21 HNRNPUL1 PSMD4 DHX30 BAG3 DYNLL1 ATP5F1C ATP2A2 AP1G1 CSE1L GSR SLC25A24 PCBP1 MMGT1 CACYBP FAF1 HCK EEF1A1 HSPD1 MTHFD1 SNW1 NOL11 SKP1 KHSRP LMNA NAP1L1 FKBP8 MGAT2 QKI FASTKD5 RPS29 DLD TMOD3 LUC7L2 PDK3 ATP5PD TUBA1B GLT8D1 CYC1 HSPA4 NAP1L4 MTA1 FYN YTHDC2 FLNB SCFD1 LPCAT1 TBR1 EPB41L2 SLC25A17 DHRS13 PFKL SMC3 NDUFA10 NDUFS8 YWHAE KHDRBS1 ANKLE2 GLRX3 ZC3H15 TRMT112 ATAD3B ASNS L2HGDH SLC25A13 STK38 GNL3 PRKAG1 FLNA MSI1 HEATR3 MRPL10 ATP5ME NME2 PDCD11 UBXN1 POM121C HSP90B1 AKAP1 ITM2B RPLP1 TTC4 RPS14 MTX2 YTHDF2 PLK1 SNRPD2 NUCLEOLIN DDRGK1 MCM3 TARS1 RPS11 LAS1L TUBB2B HNRNPD HNRNPR PPP2R2A POLR2B DNM2 PRPS2 THTPA SFXN1 CHORDC1 ATP1A1 ABCF1 MATR3 RPS9 RPL7A PIP4P2 ENO3 CTDNEP1 MINDY1 H2BC9 ETFA XPO5 C5orf15 ATP5PB CAPZA1 VAPA DHCR7 RAB39A NDUFB10 LONP1 SNRPF GTF2I ILK RPL23 TDRKH UBE3B G3BP2 TUBB4A IMMT NCLN SF3B1 FAS CAD SMAD9 COX6C C2CD2L MTX1 COMT ACTR1B PLS3 TUBA3C UPK3BL1 TMCO1 MCMBP IQGAP3 AIMP1 SSB RPL38 MYH10 RAF1 PML HSD17B11 DHRS7 RANGAP1 EPHX1 MYL6 HSPA9 TOMM70 NOP56 PAICS PPP1CA DNAJC7 MAP7D2 YBX1 NDUFS7 ARCN1 PGRMC1 DPF2 LRCH4 SEC13 TFB2M CTBP2 PSMA4 TMEM33 PGRMC2 VPS4A ILF3 LPGAT1 STK25 CISD2 SEPHS2 PRKDC ABHD12 GPR180 QSOX2 NUP50 SLC25A11 ABHD14B HNRNPCL2 EIF3H DNAJC19 HSDL2 PDHA1 RACK1 MTHFD1L PNPLA2 RABGEF1 TAB1 PLPP6 GCN1 RABL3 RBMX MYO1D GNPAT UBE3C PPIA MAVS SPTLC2 CDC42EP1 NONO ATP5F1D RRM1 TMEM209 LRRC59 KCTD17 SNRPE HADHB IARS2 NUP93 MCL1 ADAR TBL2 SNRPD3 RPL17 H3C15 HSPA1B COA3 HSPB1 SNAP23 IK EIF2B3 TRMT2A EMD SF1 TARDBP HDHD5 PAM16 ALDOA ARF4 EIF4A2 RSL1D1 TBC1D15 GNAS CDC73 HK3 DYNLRB2 VPS35 MTFP1 H2AC12 COQ5 CAND1 IQGAP2 NELFB SF3B4 COPB2 COPB1 HK1 HSPA5 PDHB TBPL2 UGGT1 MYO19 ADPGK TUBB6 PTBP1 IRS4 WAC ALDH3A2 SNRPB RANBP2 CCT7 GART BCL2L11 SGPL1 NUDC CCT6B SRSF7 LBR KIFBP DYNC1LI1 IGF2BP1 ACSL3 ARMCX3 LMAN2 CCT3 GET4 RPS24 CSTB DENR DHCR24 EIF3B CAPZB SSBP1 RPS20 CAMSAP3 BAG2 SNAP91 SLC25A1 SFXN4 BSG MOGS PGAM5 FLOT1 PPP5C PRMT5 SLC25A12 NDUFB4 LEO1 EIF4G1 DIS3 CHP1 RPL6 PNO1 TUBA4A RPL19 TIMM29 ILF2 PABPC1 RARS1 PSMC4 ATP2B4 SLC7A5 STRAP NCAPG PCMT1 PARS2 HNRNPH2 TUBB3 CHD4 SEC61G SAP18 SRPRB RANBP1 PLOD3 PBDC1 VASP ECI2 MCM6 STK26 ATP2A1 NUP98 LSM12 YWHAG EPRS1 SLC25A3 COPG2 PCBP2 STX18 INTS6 TCEAL2 H4C1 MCM5 FANCI GNAI2 SLC25A6 GTF3C2 EPB41 PSMD2 TMEM201 RP2 SNRPC KIF5A DDX21 CKAP5 PRPF8 ENO1 FBXL12 RDH11 GFPT1 NUP155 RFC3 CYP51A1 RBM14 MYO6 AARS1 HSPH1 LETMD1 RPS10 CISD1 TMEM43 CNP ACAD9 ALDH1B1 DNAJC11 RPLP2 PRKAR2A ANKFY1 EIF4A1 YARS1 SDHB TMEM165 ACTL6A FAM120A PDIA6 KIF1B ERP44 NDUFS2 VARS1 TMX1 KPNA2 CNIH4 PRDX1 EEF1G SLC25A40 SEC22B HNRNPAB PURA APOOL KARS1 SRSF6 HSPA4L HCFC1 UPF1 VAT1 CKAP4 ATP5MF PRDX6 RPL18 PPP2R1A RPS28 AGPAT2 GAK AURKB SEC11A SF3B2 COQ8A RPL22L1 USP10 RPS25 STUB1 RAB13 NUP153 SELENOT ABCD3 NIPSNAP1 ZC3HAV1 IQGAP1 VAPB ARAF DLAT FAR1 AGPAT1 CBR1 TMED10 LDHA MYBBP1A VIM LETM1 DCTN4 MTCH2 MAIP1 LARP4 SMC4 EIF3I RTRAF NAT1 OAT RPSA RPL5 YWHAZ KIF11 SYPL1 PSMB2 UQCC3 CDK1 RPS18 DNAJB12 UBA52 RBBP7 NUBP2 MICOS13 YES1 RPLP0 EIF3E TCAF1 UQCR10 TUBAL3 DGKE DRG1 TOMM22 RPL24 DSG2 LAMTOR3 RAD21 PARP16 AFG3L2 SQSTM1 PFKM CRKL HS2ST1 HNRNPA0 GNAI1 SELENOS RTCB SNRPA1 CANX RPS19 RUSF1 DDX5 CDC42 FAM3A SRPRA SFPQ AIMP2 GGT7 STAT1 SRP72 PC ALG1 RPL7 TOR1AIP1 FARSA TUBG1 VRK2 CHCHD4 ABCB10 RPL35 DCAF7 HNRNPA1L2 NDUFA13 SESN2 DDX1 EIF3A NAMPT ATP5F1B RHOT1 CTPS2 HADHA PNKD TXNDC12 LARP4B PDZD8 CLPX RPS17 RPL10 RPS16 EXT1 HNRNPH1 TUBB KDELR1 TOLLIP ACAT1 EIF4G2 VAMP7 TFRC RPL9 PFDN2 PSMD1 AIFM1 PSMC3 ADRM1 IDH2 UBAC2 NTPCR HAT1 MYO9B SF3A1 NPLOC4 IPO4 POLDIP3 HDAC2 GMPS TNPO1 GMPPB ACTA2 HSP90AA1 TJP1 BAG6 DHX9 SPIN1 CDKAL1 SYMPK USP15 CDK3 RPS3A SDF2L1 FXR1 LRIF1 PPIB YEATS2 RAN TAF4 RPS23 MYO1B PSMC5 B3GAT3 MAGED1 EIF3C IMPDH2 HLA-B AHCY UMPS SEC61B MPP1 ACTG1 NUP210 DDX39A IPO5 PPP2R1B STOML2 PRPF19 AGPS AHSA1 GALK1 HSD17B12 TOM1 DES EIF3G VDAC1 ITPA YIPF3 COPG1 TRIM28 IKBIP RPS3 EIF5B SLC25A33 CUL1 DCAKD NUP133 EEF1B2 RPL14 DCTN2 CCT8 UGDH HSPA8 DHRS7B SMARCE1 PRXL2A PRMT9 CLGN MAPRE2 EEF2 PNPLA6 TIMM17B ACOT8 CHCHD3 SUPT16H PRKAA1 COPZ1 LDHB RO60 SF3A3 CHD5 VBP1 RPS7 NDUFA9 RPN1 LMNB1 HACL2 UQCRC2 PHB1 CLTC TMEM41B PLOD2 RPS4X SMC1A NUP54 KCTD5 PSME3 SMARCA4 ATP5MG SF3B3 DNAJA2 LAMTOR1 MLEC GNAI3 RARS2 CFL1 IARS1 GMPPA AGPAT5 GPD2 WRNIP1 SALL2 RPL13 PRPSAP1 HNRNPK TCOF1 MCM7 SUCLA2 SMC2 VDAC2 EIF5A2 SEC24C NDUFA5 PPP3CB PCYT1A RBM10 THEM6 EXD2 LRRC47 TUFM HNRNPA3 CCT4 PPM1A AP1M1 RPA1 PSMD14 PFKP UBL4A PREB SMARCA2 RHOG HK2 STON2 AIP HNRNPM RUVBL1 NME3 SERPINH1 THOC2 PCYT1B HSD17B4 CSTF3 MT-CO2 EIF2S1 PPP2R5D AGK LRPPRC RPL28 NUP107 RAB5C XRCC6 GFM1 SLC25A22 UQCC5 MRPL4 YWHAQ FKBP5 GPX1 HAX1 WDR77 RPS21 SNAP47 TMPO ESYT1 SF3A2 ACOT7 SRP54 NME1 STIP1 SAMHD1 RFC4 MCM4 SEC63 RETSAT HMOX2 FASN USP30 SPCS3 GCDH UBA1 PSMD11 RDH14 USP11 DPM1 RUVBL2 UFD1 ESYT2 ACSL4 NCAPG2 SMARCAD1 OXA1L EIF3D RPS27 SDHA DNAJB8 PKM RAP1A ADSL NDUFS3 MFF PDS5A XPOT TEX264 POLR1C MAGED2 RPL12 SLC25A19 PSMC6 ACTR2 DDX19A UFL1 C1QBP CPT1A RPP30 EIF3F EPHX4 TOMM20 TECR FLII PLS1 CCDC47 CTBP1 DYNLRB1 CCT2 AP2A1 SEH1L HSP90AB1 IGF2BP3 PTPMT1 MYO1C ACP1 BUB3 RHBDD2 CAPZA2 DYNC1H1 SPCS2 HSPA1L FAF2 UNC45A PRPF31 EFTUD2 RDH13 ENPP1 ATAD3A ATP2B1 RPL22 RPN2 RAB10 LARS1 TRAP1 TCP1 THUMPD3 KCTD2 MRPL37 HNRNPC AAR2 RPS2 RPL26L1 RAB34 EIF3L FDFT1 PHB2 HPRT1 RBM4 RPS8 ALDH18A1 MTCH1 TEX10 PPM1B RBBP4 SERBP1 VTN MAP3K7 QRICH1 UTP15 HSPBP1 TRABD CDIPT RAB6A SLC27A4 RRAS2 QPCTL RCN2 POLD1 ATP5F1A HNRNPU NUP88 ARF3 MAP1B USP7 SLC3A2 ACTR1A EIF2AK2 PSMD3 EMC3 HNRNPA1 P4HB MAP7D3 NPM1 TOP2A SRP68 SLC25A4 PDCD6 NDUFAF4 UBE2G2 PRPS1L1 STX5 NT5C3A TMEM11 ACBD3 PPP2CA NSUN2 GAPDH ABCD2 MAD2L1 RPL8 RNH1 PPP1CB DHX15 TUBB2A GTF3C5 TOMM40 ARL13B XPO1 PHGDH PSMD12 DDX6 KRTCAP2 RMDN3 MTPAP PRPF6 IQCB1 SAMD1 HSD17B10 G3BP1 TST DNAJB11 SSR3 MYH9 SLC1A5 ZFR CTNNA1 DCTN1 CLIC1 ERGIC1 ARID3B OSGEP NSF SEPHS1 TMEM126B SF3B6 HSPA2 EI24 SNRNP40 RPS4Y1 NCAPD2 IRAK1 MTA2 SCYL2 ECHDC1 DNAJA1 ARL1 TMX3 MPC2 PTRH2 ATP5MK DARS1 NOP58 TUBB4B SCAMP3 VCP GNG12 SMARCA5 SNRNP200 SMIM20 RBM39 UBXN8 TMEM126A SSR4 OSBPL8 PYCR2 MKKS PDE12 CCT6A POLR2C YBX3 AAMP WDR33 SND1 ANKRD13A PUM1 ATXN10 HNRNPF CDK5 PSMC2 CCT5 UQCRC1 VDAC3 HNRNPA2B1 HNRNPL PELO P4HA1 DNAJB6 EIF4A3 DDX3Y SSR1 NOMO3 HM13 SCAF8
Column: 41467_2024_47107_MOESM4_ESM.xlsx-Analysis-Gene_Symbol_4

Paper: PMC10984984 (part 1 of 2)
